Paper: PMC11399846
Source: Rummagene, which extracts columns of genes from supplementary tables. Genes are given as human symbols even where the study used another organism, and not in the table's order.

Column: jgo-15-04-1431-supplementary.pdf-0-Unnamed_0
Genes (26): ZNF703, XRCC3, BST2, SLC39A9, MAOB, NPRL2, OLFM4, HLA-A, NMI, RPAP1, COXFA4, NEDD8, ALDH3A1, CMTM4, TFF1, MX2, TXNIP, NOD1, CDK13, HPS5, STAT1, H2BC21, PLEKHN1, TRAPPC2B, APOC3, TF
